Paper: PMC11601910
Source: Rummagene, which extracts columns of genes from supplementary tables. Genes are given as human symbols even where the study used another organism, and not in the table's order.

Column: jci-134-177924-s010.xlsx-S1C-Unnamed_0
Genes (13): ZDHHC13, ZDHHC12, ZDHHC8, ZDHHC20, ZDHHC17, ZDHHC6, ZDHHC9, ZDHHC16, ZDHHC5, ZDHHC3, ZDHHC4, ZDHHC7, ZDHHC18
